Paper: PMC5715146
Gene lists read by software from the paper's tables and supplementary files (Rummagene). Names were converted to human gene symbols, whatever the organism studied; row order is not kept.

Column: 41598_2017_17081_MOESM2_ESM.xlsx-Negative_Selection-Mutant_Codon
Caption: fact, most mutations were not altered after negative selection (Fig. 3a and Supplementary Data **1**)  Supplementart Data 1
Genes (17): PCYT1A, TSHZ1, MPG, TGM2, GGT1, GUCY2C, DOCK11, CAT, SFXN1, QPCT, GLS, GCA, SERPINA1, FLVCR2, ATM, TAT, ITGA2B
